Gene lists read by software from the paper's tables and supplementary files (Rummagene). Names were converted to human gene symbols, whatever the organism studied; row order is not kept.

Genes (2284): AAAS AAMP AAR2 AARS1 ABCF2 ABHD12 ABHD14A ABHD14B ABHD17A ABRACL ABT1 ACAT1 ACAT2 ACBD6 ACLY ACO2 ACOT2 ACP1 ACTB ACTG1 ACTR1A ACTR1B ACTR2 ACY1 ADAM15 ADCK2 ADH5 ADI1 ADIPOR1 ADISSP ADPRS ADRM1 ADSL AEN AGBL5 AGPAT1 AGTRAP AHCY AHSA1 AIG1 AIMP2 AIP AK1 AK2 AKIRIN1 AKIRIN2 AKR1A1 AKR1B1 AKR7A2 AKT1 AKT1S1 ALDH16A1 ALDH18A1 ALDH2 ALDH9A1 ALDOA ALG1 ALG12 ALG3 ALG5 ALKBH2 ALKBH4 ALKBH5 ALKBH7 ALYREF ANAPC11 ANAPC16 ANAPC5 ANKRD54 ANP32B ANTKMT ANXA11 ANXA5 ANXA6 AP1B1 AP1M1 AP1S1 AP1S2 AP2A1 AP2M1 AP2S1 AP3S1 APEH APEX1 APEX2 APH1A APLP2 APMAP APOC1 APRT ARF1 ARF3 ARF4 ARF5 ARF6 ARFIP2 ARHGDIA ARIH2 ARL16 ARL2 ARL2BP ARL3 ARL6IP1 ARL6IP4 ARL6IP6 ARL8A ARLN ARMC6 ARMCX6 ARPC1A ARPC2 ARPC3 ARPC4 ARPC5 ARPC5L ARRB2 ASF1B ASNS ASS1 ATF3 ATF4 ATG101 ATG3 ATIC ATOX1 ATP1A1 ATP1B3 ATP2A2 ATP5F1A ATP5F1B ATP5F1C ATP5F1D ATP5F1E ATP5IF1 ATP5MC1 ATP5MC2 ATP5MC3 ATP5ME ATP5MF ATP5MG ATP5MJ ATP5MK ATP5PB ATP5PD ATP5PF ATP5PO ATP6AP1 ATP6V0B ATP6V0C ATP6V0D1 ATP6V0E1 ATP6V0E2 ATP6V1E1 ATP6V1F ATP6V1G1 ATRAID ATXN10 ATXN7L3B AUP1 AURKAIP1 AURKB B2M B3GALT6 B4GALT2 B4GALT3 B4GAT1 B9D1 BABAM1 BAD BANF1 BAP1 BAX BBLN BCAP31 BCKDHA BCKDK BCL2L12 BCL7B BCL7C BCR BEX2 BEX3 BEX4 BIRC5 BLOC1S1 BLOC1S4 BLVRB BMP7 BNIP3 BOD1 BOLA1 BOLA2 BOLA2B BOLA3 BOP1 BRAT1 BRD2 BRI3 BRK1 BRMS1 BSG BTBD2 BTBD6 BTF3 BTF3L4 BTG1 BUB3 BUD23 BUD31 BYSL C11orf58 C11orf98 C12orf57 C12orf75 C14orf119 C15orf61 C19orf53 C1QBP C1orf122 C1orf35 C5orf15 C8orf33 C9orf40 CA2 CACYBP CAD CALM1 CALM2 CALM3 CALR CALU CAMK1 CAMLG CAPNS1 CAPRIN1 CAPZB CARHSP1 CARM1 CBR1 CBS CBX3 CBX4 CCDC124 CCDC142 CCDC167 CCDC28B CCDC85B CCDC86 CCNB1 CCNB1IP1 CCNB2 CCND3 CCNG1 CCNI CCNQ CCT2 CCT3 CCT4 CCT5 CCT6A CCT7 CCT8 CD151 CD164 CD276 CD2BP2 CD320 CD63 CD81 CD99 CDC123 CDC20 CDC25A CDC34 CDC37 CDC42 CDC42EP1 CDC45 CDCA4 CDCA5 CDCA7 CDIPT CDK1 CDK16 CDK2 CDK2AP1 CDK2AP2 CDK4 CDK5 CDKN2A CDT1 CEBPB CEBPG CENPB CENPH CENPM CENPV CENPW CENPX CERS2 CETN2 CFAP20 CFAP298 CFDP1 CFL1 CFL2 CHAF1A CHAF1B CHCHD1 CHCHD10 CHCHD2 CHCHD3 CHCHD4 CHCHD5 CHCHD6 CHLSN CHMP1A CHMP4B CHMP5 CHPF CHTF8 CHTOP CIAO1 CIAO2A CIAO2B CIAPIN1 CIB1 CIRBP CISD1 CISD2 CIZ1 CKAP4 CKB CKLF CKMT1A CKMT1B CKS1B CKS2 CLEC11A CLIC4 CLN6 CLNS1A CLPP CLPTM1 CLPTM1L CLTA CLTB CMC1 CMC4 CMSS1 CMTM7 CMTM8 CNBP CNIH1 CNIH4 CNN3 CNP CNPY2 CNPY3 COA1 COA3 COA4 COA6 COA8 COASY COMMD4 COMMD6 COMMD9 COMT COMTD1 COPA COPE COPG1 COPRS COPS3 COPS6 COPS9 COPZ1 COQ4 COQ8A COQ9 COTL1 COX14 COX16 COX17 COX4I1 COX5A COX5B COX6A1 COX6B1 COX6C COX7A2 COX7A2L COX7B COX7C COX8A COXFA4 CPNE1 CPSF1 CREB3 CREB5 CRELD2 CRKL CRLS1 CRTAP CS CSDE1 CSK CSNK1E CSNK1G2 CSNK2B CSRP2 CST3 CSTB CTBP1 CTBP2 CTDNEP1 CTDSP1 CTDSP2 CTH CTNNB1 CTPS1 CTSD CTSL CTU1 CTXN1 CUEDC2 CUTA CYB5A CYB5R1 CYB5R3 CYBA CYC1 CYCS CYSTM1 CYTH2 CZIB DAD1 DAP DAP3 DARS1 DAZAP1 DAZAP2 DBI DBNDD2 DCAF12 DCAF7 DCTD DCTN2 DCTN3 DCTPP1 DCUN1D5 DCXR DDA1 DDB1 DDIT3 DDIT4 DDOST DDRGK1 DDT DDX17 DDX21 DDX23 DDX24 DDX28 DDX39A DDX39B DDX41 DDX49 DDX5 DDX54 DDX56 DEAF1 DEF8 DEGS1 DEK DERL1 DERL2 DESI1 DEXI DFFA DGCR6 DGCR6L DHCR24 DHCR7 DHFR DHPS DHRS4 DHRS7B DHX30 DHX9 DIABLO DIPK1B DKC1 DLL3 DLST DLX2 DMAC1 DMAC2 DMKN DNAAF5 DNAJA1 DNAJA2 DNAJB1 DNAJB11 DNAJC19 DNAJC30 DNAJC8 DNAL4 DNASE2 DNM2 DNPH1 DNTTIP1 DPCD DPH1 DPH2 DPH3 DPH5 DPM2 DPM3 DPY30 DR1 DRAP1 DRG1 DRG2 DSTN DTD1 DTYMK DUS1L DUS3L DUT DVL1 DVL2 DYNC1H1 DYNC2I2 DYNLL1 DYNLRB1 DYNLT1 E2F1 E2F4 EBNA1BP2 EBP EBPL ECE2 ECH1 ECHS1 ECI1 ECSIT EDF1 EEF1A1 EEF1B2 EEF1D EEF1E1 EEF1G EEF2 EEFSEC EFTUD2 EGLN2 EI24 EID1 EIF1 EIF1AX EIF1B EIF2AK1 EIF2B1 EIF2B2 EIF2D EIF2S2 EIF2S3 EIF3A EIF3B EIF3C EIF3CL EIF3D EIF3E EIF3F EIF3G EIF3H EIF3I EIF3K EIF3L EIF3M EIF4A1 EIF4A2 EIF4A3 EIF4B EIF4E EIF4E2 EIF4EBP1 EIF4EBP2 EIF4G2 EIF4H EIF5 EIF5A EIF6 ELAC2 ELAVL1 ELK1 ELOB ELOC ELOF1 ELOVL1 ELOVL5 ELP5 ELP6 EMC10 EMC3 EMC4 EMC6 EMC7 EMC8 EMD EMG1 EMP3 EN2 ENDOG ENO1 ENSA ENTR1 ENY2 EOLA2 EPN1 EPRS1 ERAL1 ERCC1 ERG28 ERGIC1 ERGIC3 ERH ERI3 ERP29 ERVK3-1 ESD ESS2 ESYT1 ETFA ETFB EVL EWSR1 EXOSC1 EXOSC4 EXOSC5 EXOSC7 FAAP20 FABP5 FADD FAF1 FAM162A FAM174C FAM216A FAM229B FAM32A FAM3A FAM50A FAM53C FANCG FARSA FASN FASTKD4 FAU FBL FBXL15 FBXO22 FBXO7 FBXO9 FBXW5 FDFT1 FDPS FDX1 FDX2 FEN1 FH FHL1 FIBP FIS1 FKBP10 FKBP1A FKBP2 FKBP4 FKBP8 FLYWCH2 FMC1 FNDC10 FOXC1 FOXD1 FOXK2 FOXM1 FOXRED2 FPGS FRAT2 FTH1 FTL FTSJ1 FUBP3 FUCA2 FUNDC2 FUOM FUS FUZ FXN FYN G3BP1 G6PC3 GABARAP GABARAPL2 GADD45A GADD45GIP1 GAL GALK1 GAMT GANAB GAPDH GARS1 GART GAS1 GCAT GCHFR GCN1 GCSH GDI1 GDI2 GEMIN4 GEMIN7 GET3 GFER GGCT GGH GHITM GID8 GINS2 GIPC1 GLA GLB1 GLMP GLO1 GLOD4 GLRX2 GLRX3 GLRX5 GLUD1 GLUL GMDS GMNN GMPS GNAI2 GNAI3 GNAS GNB1 GNB2 GNG10 GNG5 GNL3 GOLPH3 GORASP2 GOT1 GOT2 GPAA1 GPI GPR108 GPS1 GPX1 GPX4 GRAMD1A GRB2 GRHPR GRINA GRK6 GRN GRPEL1 GRSF1 GRWD1 GSK3A GSS GSTK1 GSTO1 GSTP1 GSTZ1 GTF2A2 GTF2F1 GTF3A GTF3C5 GTF3C6 GTPBP1 GTPBP6 GUK1 GUSB GYG1 H1-0 H1-10 H1-2 H2AC25 H2AX H2AZ1 H2AZ2 H2BC12L H3-3A H3-3B HACD3 HACL2 HADH HADHA HADHB HAGH HARS1 HAUS7 HAX1 HCFC1R1 HDAC1 HDAC3 HDDC2 HDGF HDHD5 HDLBP HEBP1 HEBP2 HERPUD1 HES1 HES4 HEXA HEXB HEY1 HGS HIGD1A HIGD2A HIKESHI HINT1 HINT2 HLA-B HLA-C HM13 HMG20B HMGA1 HMGB1 HMGB2 HMGB3 HMGN1 HMGN2 HMGN4 HNRNPA0 HNRNPA1 HNRNPA2B1 HNRNPA3 HNRNPAB HNRNPC HNRNPD HNRNPDL HNRNPF HNRNPK HNRNPL HNRNPM HNRNPU HNRNPUL1 HOXA10 HOXA5 HOXA9 HOXB9 HOXD13 HPRT1 HSBP1 HSD17B10 HSF1 HSP90AA1 HSP90AB1 HSP90B1 HSPA5 HSPA8 HSPA9 HSPB1 HSPBP1 HSPD1 HSPE1 HTRA2 HYOU1 IARS1 IARS2 ID2 ID4 IDH2 IDH3B IDH3G IER5 IFNGR2 IFRD1 IFRD2 IFT25 IFT27 IGFBP2 ILF2 ILF3 ILK ILKAP IMMT IMP3 IMP4 IMPDH2 INO80C INO80E INSIG1 INTS1 IPO4 IPO5 IPO7 IPO9 IRAK1 IRF2BP1 IRF2BP2 IRS4 ISCA2 ISG20L2 ISOC1 ISOC2 IST1 ITGAE ITM2B ITM2C ITPA JAGN1 JMJD4 JMJD8 JOSD2 JPT1 JPT2 JTB JUN JUND KARS1 KATNB1 KCMF1 KCTD5 KDELR1 KDELR2 KDM1A KDM5C KEAP1 KGD4 KHDRBS1 KHDRBS3 KHSRP KIAA1191 KIAA2013 KIF1C KIF22 KLHDC3 KPNA2 KPNB1 KRT18 KRTAP19-1 KRTCAP2 KXD1 LAGE3 LAMP1 LAMTOR1 LAMTOR2 LAMTOR4 LAMTOR5 LAPTM4A LAPTM4B LARP1 LARP6 LAS1L LBR LCMT1 LDHA LDHB LDOC1 LETMD1 LIPA LMAN2 LMF2 LMNA LMNB2 LMO4 LOC102724023 LOC102724334 LOC102724560 LOC102724594 LONP1 LRP3 LRPAP1 LRRC41 LRRC47 LRRC59 LRWD1 LSM10 LSM12 LSM3 LSM4 LSM5 LSM6 LSM7 LSM8 LTA4H LTAP1 LYPLA1 LYPLA2 LYRM4 M6PR MACROD1 MACROH2A1 MACROH2A2 MAD2L1 MAD2L2 MAF1 MAGED1 MAGED2 MAGEF1 MAGOH MAGT1 MALSU1 MANEAL MANF MAP1LC3B MAP2K1 MAP2K2 MAPK1IP1L MAPK3 MAPKAPK2 MAPKAPK3 MAPRE1 MARCKS MARCKSL1 MARS1 MAT2A MAZ MBD3 MCAT MCL1 MCM2 MCM3 MCM5 MCM6 MCM7 MCRIP1 MCRS1 MCTS1 MDH1 MDH2 MDK MEA1 MED10 MED27 MED28 MED8 MEPCE MESD MESP1 METAP2 METRN METTL26 METTL3 MEX3D MGAT2 MGST2 MGST3 MICALL1 MICOS10 MICOS13 MID1IP1 MIEF1 MIF MIS18A MKRN1 MLEC MLF2 MLLT1 MLST8 MLX MMAB MMADHC MMP24OS MOB2 MORF4L1 MORF4L2 MPC1 MPC2 MPDU1 MPG MPI MPLKIP MPST MPV17 MRFAP1 MRFAP1L1 MRGBP MRI1 MRM3 MRPL10 MRPL11 MRPL12 MRPL14 MRPL15 MRPL16 MRPL17 MRPL18 MRPL2 MRPL20 MRPL21 MRPL23 MRPL24 MRPL27 MRPL28 MRPL3 MRPL30 MRPL32 MRPL33 MRPL34 MRPL36 MRPL37 MRPL38 MRPL4 MRPL40 MRPL41 MRPL43 MRPL44 MRPL46 MRPL49 MRPL51 MRPL52 MRPL53 MRPL54 MRPL55 MRPL57 MRPL58 MRPL9 MRPS11 MRPS12 MRPS14 MRPS15 MRPS16 MRPS17 MRPS18A MRPS18C MRPS2 MRPS21 MRPS23 MRPS24 MRPS25 MRPS26 MRPS27 MRPS30 MRPS33 MRPS34 MRPS35 MRPS5 MRPS6 MRPS7 MSN MSRB2 MSTO1 MTCH1 MTCH2 MTFP1 MTG1 MTHFD1 MTHFD1L MTHFD2 MTHFS MTPN MTX1 MUL1 MVB12A MVD MXD4 MYBBP1A MYBL2 MYC MYDGF MYG1 MYH9 MYL12A MYL12B MYL6 MYL6B MZT1 MZT2A MZT2B NAA10 NAA20 NAA38 NAA50 NABP2 NACA NADK NAGLU NANS NAP1L1 NAPA NAT14 NAXE NBDY NCAPD2 NCAPH NCAPH2 NCLN NCOA4 NDFIP1 NDUFA1 NDUFA11 NDUFA12 NDUFA13 NDUFA2 NDUFA7 NDUFA8 NDUFA9 NDUFAB1 NDUFAF2 NDUFAF3 NDUFAF4 NDUFAF8 NDUFB1 NDUFB10 NDUFB11 NDUFB2 NDUFB3 NDUFB4 NDUFB6 NDUFB7 NDUFB8 NDUFB9 NDUFC1 NDUFC2 NDUFS2 NDUFS3 NDUFS5 NDUFS6 NDUFS7 NDUFS8 NDUFV1 NDUFV2 NDUFV3 NEDD8 NELFB NENF NGDN NGRN NHERF1 NHP2 NICOL1 NIFK NIPSNAP1 NKIRAS2 NKX2-5 NLE1 NME1 NME1-NME2 NME2 NME3 NME4 NOA1 NOB1 NOC2L NOC4L NOL12 NOL7 NOLC1 NONO NOP10 NOP14 NOP16 NOP53 NOP56 NOSIP NPC2 NPDC1 NPLOC4 NPM1 NPM3 NR2F6 NRARP NRN1 NRSN2 NSA2 NSFL1C NSMCE1 NSMCE4A NT5C NT5C3B NT5DC2 NTHL1 NTMT1 NTPCR NUBP2 NUCB1 NUCKS1 NUCLEOLIN NUDC NUDCD2 NUDCD3 NUDT1 NUDT21 NUDT5 NUP188 NUP210 NUP62 NUP85 NUP93 NUTF2 NXT1 OAT OAZ1 OAZ2 OBSL1 ODC1 OLA1 ORMDL2 OS9 OSER1 OSGEP OST4 OSTC OTUB1 OXA1L P4HB PA2G4 PABPC1 PABPC4 PABPN1 PAFAH1B3 PAGR1 PAIP2 PAQR4 PARK7 PARP1 PARVB PAXX PCBD1 PCBP1 PCBP2 PCK2 PCLAF PCMT1 PCNA PCNP PCSK1N PDAP1 PDCD2 PDCD2L PDCD5 PDCD6 PDIA3 PDIA4 PDIA6 PDLIM1 PDRG1 PDXK PDXP PDZD11 PEA15 PEBP1 PEF1 PELO PEMT PEPD PERP PES1 PEX14 PEX19 PFDN1 PFDN2 PFDN4 PFDN5 PFKL PFKP PFN1 PFN2 PGAM1 PGAM5 PGD PGK1 PGLS PGM1 PGP PGRMC1 PHB1 PHB2 PHC2 PHF19 PHF5A PHGDH PHKG2 PHPT1 PI4KA PIGH PIGT PIGU PIH1D1 PIK3R2 PIM3 PIN1 PIN4 PINK1 PIP5K1A PITRM1 PITX1 PKM PKMYT1 PKN1 PLA2G12A PLD3 PLEKHJ1 PLEKHO1 PLK1 PLOD1 PLOD3 PLS3 PMAIP1 PMF1 PMM1 PMPCA PMVK PNKD PNMA1 PNMA6A PNP PNPLA2 POC1A PODXL2 POLA2 POLD1 POLD2 POLDIP2 POLE3 POLE4 POLR1D POLR2C POLR2E POLR2F POLR2G POLR2H POLR2I POLR2J POLR2K POLR2L POLR3K POLRMT POM121C POMGNT1 POMGNT2 POMP POP4 POP5 POP7 POR PPA1 PPDPF PPIA PPIB PPIE PPIF PPIH PPM1G PPP1CA PPP1CC PPP1R14B PPP1R15A PPP1R35 PPP2CA PPP2CB PPP2R1A PPP4C PPP5C PPRC1 PPT1 PQBP1 PRADC1 PRAF2 PRCC PRDX1 PRDX2 PRDX3 PRDX4 PRDX5 PRDX6 PREB PRELID1 PRELID3B PRKCSH PRMT1 PRMT5 PRPF19 PRPF38A PRPF6 PRPF8 PRPS1 PRR13 PRRC2A PSAP PSAT1 PSENEN PSKH1 PSMA1 PSMA2 PSMA3 PSMA4 PSMA5 PSMA6 PSMA7 PSMB1 PSMB2 PSMB3 PSMB4 PSMB5 PSMB6 PSMB7 PSMC1 PSMC2 PSMC3 PSMC5 PSMD10 PSMD13 PSMD2 PSMD3 PSMD4 PSMD6 PSMD7 PSMD8 PSMD9 PSME1 PSME3 PSME3IP1 PSMF1 PSMG1 PSMG2 PSMG3 PTBP1 PTDSS1 PTDSS2 PTGES2 PTGES3 PTMA PTMS PTOV1 PTP4A1 PTP4A2 PTPMT1 PTRHD1 PTS PTTG1 PTTG1IP PUF60 PUSL1 PXMP2 PYCR1 PYCR2 PYGB PYGL PYGO2 PYURF QARS1 QTRT1 R3HCC1 R3HDM4 RAB10 RAB11A RAB11B RAB1A RAB1B RAB24 RAB2A RAB32 RAB35 RAB4A RAB5C RAB5IF RAB7A RAB9A RABAC1 RABIF RAC1 RAC3 RACK1 RAD23A RAD23B RAE1 RAF1 RALY RAMAC RAN RANBP1 RANBP3 RANGAP1 RANGRF RBBP4 RBBP7 RBIS RBM14 RBM15B RBM17 RBM23 RBM3 RBM4 RBM42 RBM8A RBMX RBMX2 RBX1 RCC1 RCC1L RCC2 RCN1 RCN2 REEP4 REEP5 RELA RER1 RFC2 RFC5 RFT1 RGS10 RHBDD2 RHBDD3 RHEB RHOA RHOB RHOC RHOG RITA1 RMI2 RNASEH2A RNASEH2C RNASEK RNF10 RNF113A RNF114 RNF126 RNF130 RNF138 RNF167 RNF181 RNF187 RNF26 RNF40 RNF7 RNPEP RNPS1 ROMO1 RPA1 RPA2 RPA3 RPL10 RPL10A RPL11 RPL12 RPL13 RPL13A RPL14 RPL15 RPL17 RPL18 RPL18A RPL19 RPL21 RPL22 RPL22L1 RPL23 RPL23A RPL24 RPL26 RPL26L1 RPL27 RPL27A RPL28 RPL29 RPL3 RPL30 RPL31 RPL32 RPL34 RPL35 RPL35A RPL36 RPL36A RPL36AL RPL37 RPL37A RPL38 RPL39 RPL39L RPL4 RPL41 RPL5 RPL6 RPL7 RPL7A RPL8 RPL9 RPLP0 RPLP1 RPLP2 RPN1 RPN2 RPP25 RPP25L RPS10 RPS10-NUDT3 RPS11 RPS12 RPS13 RPS14 RPS15 RPS15A RPS16 RPS17 RPS18 RPS19 RPS19BP1 RPS2 RPS20 RPS21 RPS23 RPS24 RPS25 RPS26 RPS27 RPS27A RPS27L RPS28 RPS29 RPS3 RPS3A RPS4X RPS5 RPS6 RPS6KB2 RPS7 RPS8 RPS9 RPSA RPUSD1 RPUSD3 RRAGA RRP1B RRP36 RRP7A RRP9 RRS1 RSL1D1 RSL24D1 RTCB RTF2 RTL6 RTL8A RTL8C RTN3 RTRAF RUVBL1 RUVBL2 S100A10 S100A11 S100A13 SAE1 SAMD1 SAMD4B SAMM50 SAP18 SAP30BP SARAF SARNP SARS1 SART1 SAT2 SBDS SCAMP2 SCAMP3 SCAND1 SCAP SCD SDF2L1 SDF4 SDHA SDHAF1 SDHB SDHC SDHD SDR39U1 SEC11A SEC11C SEC13 SEC61A1 SEC61B SEC61G SELENOF SELENOH SELENOK SELENOM SELENOS SELENOW SEM1 SENP3 SEPHS1 SEPHS2 SERBP1 SERF2 SERINC3 SERP1 SERPINH1 SESN2 SET SF1 SF3A1 SF3A2 SF3A3 SF3B1 SF3B2 SF3B3 SF3B4 SF3B5 SF3B6 SFPQ SFT2D1 SFXN4 SGF29 SGTA SH3BGRL3 SH3GL1 SHARPIN SHISA5 SHMT1 SHMT2 SIGMAR1 SIVA1 SIX2 SKIC8 SKP1 SLBP SLC19A1 SLC1A5 SLC20A1 SLC25A1 SLC25A10 SLC25A11 SLC25A3 SLC25A33 SLC25A38 SLC25A39 SLC25A4 SLC25A5 SLC25A6 SLC27A4 SLC29A1 SLC2A1 SLC33A2 SLC35A4 SLC35B1 SLC38A2 SLC39A1 SLC39A3 SLC3A2 SLC50A1 SLC52A2 SLC5A6 SLC61A1 SLC6A8 SLC6A9 SLC75A1 SLC7A1 SLC7A5 SLIRP SLX1B SLX9 SMARCB1 SMARCC1 SMARCD1 SMARCD2 SMDT1 SMG5 SMIM12 SMIM26 SMO SMPD4 SMS SNAP29 SNAP47 SNAPIN SND1 SNF8 SNRNP200 SNRNP25 SNRNP40 SNRNP70 SNRPA SNRPA1 SNRPB SNRPC SNRPD1 SNRPD2 SNRPD3 SNRPE SNRPF SNRPG SNU13 SNX17 SNX3 SNX5 SOD1 SOX12 SPAG7 SPCS1 SPCS2 SPG21 SPINT2 SPNS1 SPPL3 SPR SQLE SQSTM1 SRA1 SRD5A3 SRF SRI SRM SRP14 SRP68 SRP9 SRPRA SRPRB SRRM2 SRSF1 SRSF2 SRSF3 SRSF4 SRSF7 SRSF8 SRSF9 SSBP1 SSNA1 SSR2 SSR3 SSR4 SSRP1 SSU72 ST13 STARD3NL STARD7 STC2 STIP1 STK11 STK25 STMN1 STMP1 STOML2 STRAP STRN4 STT3A STUB1 STX10 SUB1 SUCLG1 SUMF2 SUMO1 SUMO2 SUMO3 SUPT4H1 SURF4 SUV39H1 SYNGR1 SYNGR2 SYS1 SZRD1 TACO1 TADA3 TAF10 TAGLN2 TALDO1 TARBP2 TARDBP TARS1 TAX1BP3 TBC1D10B TBCA TBCB TCEAL8 TCEAL9 TCF25 TCP1 TECR TEDC2 TELO2 TERF2IP TEX261 TEX264 TFDP1 TFG THAP11 THAP4 THAP7 THEM6 THOC3 THOC6 THOC7 THOP1 TIMCC TIMM10 TIMM13 TIMM17A TIMM17B TIMM23 TIMM29 TIMM44 TIMM50 TIMM8A TIMM8B TIMM9 TIMMDC1 TIMP1 TK1 TKT TLE1 TLN1 TLNRD1 TM2D3 TM9SF1 TM9SF2 TM9SF3 TMA7 TMBIM6 TMCO1 TMED1 TMED10 TMED2 TMED3 TMED4 TMED9 TMEM101 TMEM106C TMEM109 TMEM11 TMEM115 TMEM129 TMEM141 TMEM147 TMEM14A TMEM14B TMEM14C TMEM160 TMEM161A TMEM165 TMEM179B TMEM18 TMEM183A TMEM203 TMEM205 TMEM208 TMEM214 TMEM219 TMEM230 TMEM256 TMEM258 TMEM259 TMEM43 TMEM50A TMEM59 TMEM70 TMEM9 TMEM97 TMEM98 TMSB10 TMUB1 TMX2 TNIP1 TOMM20 TOMM22 TOMM34 TOMM40 TOMM5 TOMM6 TOMM7 TOMM70 TOR1A TOR2A TOR3A TP53I13 TP53RK TPGS1 TPGS2 TPI1 TPM3 TPM4 TPT1 TRA2B TRAF4 TRAF7 TRAM1 TRAP1 TRAPPC1 TRAPPC2L TRAPPC3 TRAPPC5 TRIAP1 TRIB3 TRIM11 TRIM28 TRIP6 TRIR TRMT112 TRPC4AP TRUB2 TSC22D3 TSEN54 TSG101 TSPAN3 TSPAN6 TSPO TSPYL1 TSR2 TSR3 TST TTLL12 TUBA1A TUBA1B TUBA1C TUBB TUBB2A TUBB4B TUBG1 TUBGCP2 TUFM TUSC1 TUSC2 TWF2 TXN TXN2 TXNDC12 TXNDC17 TXNDC5 TXNL4A TYMS U2AF1 U2AF2 UBA1 UBA2 UBA52 UBAC1 UBALD2 UBB UBC UBE2A UBE2C UBE2D2 UBE2D3 UBE2E1 UBE2E2 UBE2E3 UBE2I UBE2J1 UBE2L3 UBE2M UBE2N UBE2O UBE2Q1 UBE2R2 UBE2S UBE2T UBE2V1 UBFD1 UBL4A UBL5 UBL7 UBQLN4 UBXN1 UBXN6 UCHL1 UCK2 UCP2 UFC1 UFD1 UNC45A UNG UPP1 UQCC2 UQCC3 UQCC5 UQCR10 UQCR11 UQCRB UQCRC1 UQCRC2 UQCRFS1 UQCRH UQCRQ URM1 UROD UROS USE1 USF2 USP11 USP22 USP39 USP5 UTP14A UTP4 UXT VAMP3 VAPA VAT1 VBP1 VCP VDAC1 VDAC2 VDAC3 VEGFB VIM VKORC1 VMA21 VMP1 VPS25 VPS28 VPS4A VPS51 VPS72 WARS1 WBP1 WBP11 WDR13 WDR18 WDR45 WDR5 WDR54 WDR77 WDR82 WDR83OS WIPI2 WLS WRNIP1 XAB2 XBP1 XPNPEP1 XPO5 XRCC6 XRN2 XTBD1 YARS1 YBX1 YBX3 YDJC YIF1A YIF1B YIPF2 YIPF3 YKT6 YRDC YTHDF2 YWHAB YWHAE YWHAG YWHAH YWHAQ YWHAZ YY1 ZC3H18 ZCCHC3 ZDHHC12 ZDHHC18 ZDHHC24 ZDHHC9 ZFPL1 ZIC2 ZMAT2 ZMAT5 ZMYND19 ZNF207 ZNF282 ZNF358 ZNF428 ZNF503 ZNF511 ZNF580 ZNF581 ZNF593 ZNF598 ZNF622 ZNF689 ZNF703 ZNF706 ZNF768 ZNF771 ZNF777 ZNF787 ZNHIT1 ZNHIT2 ZNRD2 ZPR1 ZWINT ZYX
Column: 41592_2022_1666_MOESM10_ESM.csv--gene_id
Caption: at specific proportions corresponding to an expected relative m6A stoichiometry of 0%, 25%, 50%, **7**  Probability scores of sites shared by the wild-type and mixtures of KO variants of the HEK293T cell lines. Columns show the transcriptomic and genomic coordinates along with the probability scores of each sample and the fivemer motifs of each position

Paper: PMC9718678 (part 1 of 2)
